Paper: PMC12401702
Source: Rummagene, which extracts columns of genes from supplementary tables. Genes are given as human symbols even where the study used another organism, and not in the table's order.

Column: fendo-16-1654497.nxml-Table_1-Gene_and_role_of_the_protein
Genes (6): GATA2 PTEN TNFRSF11A GSDMD TNFRSF10A KRAS

Column: fendo-16-1654497.nxml-Table_2-Gene
Genes (7): GATA2 PTEN GSDMD TNFRSF10A KRAS TNFRSF11A PIK3AP1
